Source: Rummagene, which extracts columns of genes from supplementary tables. Genes are given as human symbols even where the study used another organism, and not in the table's order.

Genes (29): ARHGAP21, CMBL, CRIPT, CSMD1, DTHD1, ELSPBP1, FGF12, FMN1, FZD10, GPAM, ID2, IL34, IMPG1, ITGA8, JPH3, MKNK2, MYC, PKD1L1, PLEKHG1, PODXL, RETREG1, SGMS1, SLC7A1, TAAR6, TAS1R2, TASP1, TLR3, TNKS, TTC34
Column: ccid-15-433.nxml--Gene
Caption: melanin, 20 to gloss, 12 to hydration, 6 to wrinkle, and 5 to elasticity (**Table 2**)  Single-Nucleotide Polymorphisms Showing the Highest Association Signals for Each PhenotypeID2TLR3ELSPBP1MSL3P1FGF12TAAR6PODXLSLC7A1FMN1CRIPTDTHD1PLEKHG1PKD1L1CSMD1TNKSMYCARHGAP21FZD10IL34MKNK2TASP1TTC34TAS1R2CMBLRETREG1GPAMJPH3LINC00885IMPG1LOC285889ITGA8SGMS1

Paper: PMC8933694
